Paper: PMC11507107
Gene lists read by software from the paper's tables and supplementary files (Rummagene). Names were converted to human gene symbols, whatever the organism studied; row order is not kept.

Column: ijms-25-11035.nxml-Table_2-Target
Genes (8): TJP3, TJP2, TJP1, CLDN12, OCLN, CLDN5, GAPDH, CREB1
